Gene lists read by software from the paper's tables and supplementary files (Rummagene). Names were converted to human gene symbols, whatever the organism studied; row order is not kept.

Genes (39): CALCOCO2, CCNF, COA3, CREBRF, DNAJB9, EFCAB3, ERRFI1, FOXD4L3, FOXQ1, GCLM, GJB1, H2AC7, HINT2, IBTK, ICAM1, JRK, KRTAP16-1, LARS2, METTL3, MSS51, MTHFD2, MVD, NDE1, PALM2AKAP2, PIEZO1, PIP4K2C, RCC1L, REM2, RNF170, SAC3D1, SERPINA10, SESN2, SLC25A51, TAGLN, TEX261, TNFRSF10A, UBQLN1, ZNF594, ZNF607
Column: kfad121.nxml-Table_2-Hub_gene

Genes (10): C18orf21, CALCOCO2, CREBRF, DDIT3, HSPH1, MT1M, SCAND3, SESN2, YWHAB, ZDHHC13
Column: kfad121.nxml-Table_3-Hub_gene

Paper: PMC10901150
